Source: Rummagene, which extracts columns of genes from supplementary tables. Genes are given as human symbols even where the study used another organism, and not in the table's order.

Genes (5): GANAB, OST4, WBP1, MOGS, PRKCSH
Column: fmicb-14-1188722.pdf-12-Gene_name

Paper: PMC10231640
